Paper: PMC10333067
Source: Rummagene, which extracts columns of genes from supplementary tables. Genes are given as human symbols even where the study used another organism, and not in the table's order.

Column: aging-15-204803-s002.xlsx-TCGA-Supplementary_File_2_The_survival_outcomes_from_TCGA_and_GEO_databases
Caption: 171 MMRGs were found to link with LUAD survival in GSE4573 (Figure 2A and **Supplementary File 2**)
Genes (1008): AADAT, AARS2, AASS, ABAT, ABCA9, ABCB10, ABCB6, ABCB7, ABCB8, ABCD1, ABCD2, ABCD3, ABHD10, ABHD11, ACAA1, ACAA2, ACACA, ACACB, ACAD10, ACAD11, ACAD8, ACAD9, ACADL, ACADM, ACADS, ACADSB, ACADVL, ACAT1, ACCS, ACLY, ACO2, ACOT11, ACOT13, ACOT2, ACOT7, ACOT9, ACP6, ACSF2, ACSF3, ACSL1, ACSL6, ACSM1, ACSM3, ACSM5, ACSS1, ACSS3, ADCK1, ADCK2, ADCK5, ADCY10, ADHFE1, AFG3L2, AGK, AGMAT, AGPAT4, AGPAT5, AHCYL1, AIFM1, AIFM2, AIFM3, AK2, AK3, AK4, AKAP1, AKAP10, AKR1B10, AKR7A2, ALAS1, ALDH18A1, ALDH1B1, ALDH1L1, ALDH1L2, ALDH2, ALDH3A2, ALDH4A1, ALDH5A1, ALDH6A1, ALDH7A1, ALDH9A1, ALKBH1, ALKBH7, AMACR, AMT, ANGEL2, APEX1, APOO, APOOL, ARF5, ARG2, ARL2, ARMC10, ARMCX1, ARMCX2, ARMCX3, ARMCX6, ASPNAT, ATAD1, ATAD3A, ATAD3B, ATPAF1, ATPAF2, AUH, AURKAIP1, BAD, BAK1, BAX, BBC3, BCAT2, BCKDHA, BCKDHB, BCKDK, BCL2, BCL2A1, BCL2L1, BCL2L10, BCL2L11, BCL2L13, BCL2L2, BCO2, BCS1L, BDH1, BID, BIK, BLOC1S1, BNIP3, BNIP3L, BOK, BOLA1, BOLA3, BPHL, C15orf61, C1QBP, C2orf69, C5orf63, C6orf136, C8orf82, CA5A, CA5B, CARS2, CASP3, CASP8, CASP9, CAT, CBR3, CBR4, CCDC127, CCDC51, CCDC90B, CDK5RAP1, CEP89, CHCHD1, CHCHD10, CHCHD2, CHCHD3, CHCHD4, CHCHD5, CHCHD6, CHCHD7, CHDH, CHPT1, CISD1, CISD3, CKMT1A, CKMT1B, CKMT2, CLPB, CLPP, CLPX, CLYBL, CMC1, CMC2, CMPK2, COA1, COA3, COA4, COA5, COA6, COA7, COASY, COMT, COMTD1, COQ10A, COQ10B, COQ2, COQ3, COQ4, COQ5, COQ6, COQ7, COQ9, COX10, COX11, COX14, COX15, COX16, COX17, COX18, COX19, COX20, COX4I1, COX4I2, COX5A, COX5B, COX6A1, COX6B1, COX6B2, COX6C, COX7A1, COX7A2, COX7A2L, COX7B, COX7C, COX8A, COXFA4, COXFA4L3, CPOX, CPS1, CPT1A, CPT1B, CPT1C, CPT2, CRAT, CRLS1, CROT, CRY1, CRYZ, CS, CYB5B, CYB5R3, CYC1, CYCS, CYP11A1, CYP24A1, CYP27A1, CYP27B1, D2HGDH, DAP3, DARS2, DBI, DBT, DCAKD, DCXR, DDX28, DECR1, DGUOK, DHODH, DHRS1, DHRS2, DHRS4, DHRS7B, DHTKD1, DHX30, DIABLO, DLAT, DLD, DLST, DMGDH, DMPK, DNA2, DNAJA3, DNAJC11, DNAJC15, DNAJC19, DNAJC28, DNAJC30, DNAJC4, DNLZ, DNM1L, DTYMK, DUS2, DUT, EARS2, ECH1, ECHDC1, ECHDC2, ECHDC3, ECHS1, ECI1, ECI2, ECSIT, EFHD1, EHHADH, ELAC2, ENDOG, EPHX2, ERAL1, ETFA, ETFB, ETFDH, ETHE1, EXD2, EXOG, FAHD1, FAHD2A, FAM162A, FAM185A, FARS2, FASN, FASTK, FASTKD1, FASTKD2, FASTKD3, FASTKD4, FASTKD5, FBXL4, FDPS, FDX1, FDXR, FECH, FH, FHIT, FIS1, FKBP10, FKBP8, FLAD1, FOXRED1, FPGS, FTH1, FUNDC1, FUNDC2, FXN, GADD45GIP1, GATB, GATC, GATM, GCAT, GCDH, GCSH, GDAP1, GFER, GFM1, GFM2, GHITM, GLDC, GLOD4, GLRX2, GLRX5, GLS, GLS2, GLUD1, GLUD2, GLYCTK, GOLPH3, GOT2, GPAM, GPAT2, GPD2, GPT2, GPX1, GPX4, GRHPR, GRPEL1, GRPEL2, GRSF1, GSR, GSTK1, GSTZ1, GTPBP10, GTPBP3, GTPBP6, GUF1, GUK1, HADH, HADHA, HADHB, HAGH, HARS2, HCCS, HDHD3, HEBP1, HEMK1, HIBADH, HIBCH, HIGD1A, HIGD2A, HINT1, HINT2, HINT3, HMGCL, HOGA1, HPDL, HSCB, HSD17B10, HSD17B4, HSD17B8, HSDL1, HSDL2, HSPA9, HSPD1, HSPE1, HTATIP2, HTRA2, IARS2, IBA57, IDE, IDH2, IDH3A, IDH3B, IDH3G, IDI1, IFI27, IMMP1L, IMMP2L, IMMT, ISCA1, ISCA2, ISCU, ISOC2, IVD, KGD4, KMO, L2HGDH, LACTB, LACTB2, LAP3, LARS2, LDHAL6B, LDHB, LDHD, LETM1, LETM2, LETMD1, LIAS, LIG3, LIPT1, LIPT2, LONP1, LRPPRC, LYPLA1, LYPLAL1, LYRM1, LYRM2, LYRM4, LYRM7, LYRM9, MACROD1, MALSU1, MAOA, MAOB, MARS2, MAVS, MCAT, MCCC1, MCCC2, MCEE, MCL1, MCU, MCUR1, MDH2, ME2, ME3, MECR, METAP1D, METTL15, METTL17, METTL4, METTL5, METTL8, MFF, MFN1, MFN2, MGARP, MGME1, MGST1, MGST3, MICU1, MICU2, MICU3, MIEF1, MIEF2, MIMS1, MIMS2, MIPEP, MISO1, MIX23, MLYCD, MMAA, MMAB, MMADHC, MOCS1, MPC1, MPC2, MPST, MPV17, MPV17L, MPV17L2, MRM1, MRPL1, MRPL10, MRPL11, MRPL12, MRPL13, MRPL14, MRPL15, MRPL16, MRPL17, MRPL18, MRPL19, MRPL2, MRPL20, MRPL21, MRPL22, MRPL23, MRPL24, MRPL27, MRPL28, MRPL3, MRPL30, MRPL32, MRPL33, MRPL34, MRPL35, MRPL36, MRPL37, MRPL38, MRPL39, MRPL4, MRPL40, MRPL41, MRPL42, MRPL43, MRPL44, MRPL45, MRPL46, MRPL47, MRPL48, MRPL49, MRPL50, MRPL51, MRPL52, MRPL53, MRPL54, MRPL55, MRPL57, MRPL9, MRPS10, MRPS11, MRPS12, MRPS14, MRPS15, MRPS16, MRPS17, MRPS18A, MRPS18B, MRPS18C, MRPS2, MRPS21, MRPS22, MRPS23, MRPS24, MRPS25, MRPS26, MRPS27, MRPS28, MRPS30, MRPS31, MRPS33, MRPS34, MRPS35, MRPS5, MRPS6, MRPS7, MRPS9, MRRF, MRS2, MSRA, MSRB2, MSRB3, MTCH1, MTCH2, MTERF1, MTERF2, MTERF3, MTERF4, MTFMT, MTFP1, MTFR1, MTFR1L, MTFR2, MTG1, MTG2, MTHFD1L, MTHFD2, MTHFD2L, MTHFS, MTIF2, MTIF3, MTO1, MTPAP, MTRF1, MTRF1L, MTRFR, MTX1, MTX2, MTX3, MUL1, MUTYH, MYO19, NADK2, NAGS, NARS2, NBR1, NDUFA1, NDUFA10, NDUFA11, NDUFA12, NDUFA13, NDUFA2, NDUFA3, NDUFA5, NDUFA6, NDUFA7, NDUFA8, NDUFA9, NDUFAB1, NDUFAF1, NDUFAF2, NDUFAF3, NDUFAF4, NDUFAF5, NDUFAF6, NDUFAF7, NDUFB1, NDUFB10, NDUFB11, NDUFB2, NDUFB3, NDUFB4, NDUFB5, NDUFB6, NDUFB7, NDUFB8, NDUFB9, NDUFC1, NDUFC2, NDUFS1, NDUFS2, NDUFS3, NDUFS4, NDUFS5, NDUFS6, NDUFS7, NDUFS8, NDUFV1, NDUFV2, NDUFV3, NEU4, NFS1, NFU1, NGRN, NIF3L1, NIPSNAP1, NIPSNAP3A, NIPSNAP3B, NIT1, NIT2, NLN, NLRX1, NME3, NME4, NME6, NMNAT3, NNT, NOA1, NSUN2, NSUN3, NSUN4, NT5DC2, NT5DC3, NT5M, NTHL1, NUBPL, NUDT13, NUDT19, NUDT2, NUDT5, NUDT6, NUDT8, NUDT9, OAT, OCIAD1, OCIAD2, OGDH, OGDHL, OGG1, OMA1, OPA1, OPA3, OSBPL1A, OSGEPL1, OXA1L, OXCT1, OXCT2, OXLD1, OXNAD1, OXR1, OXSM, PABPC5, PAICS, PAM16, PANK2, PARK7, PARL, PARS2, PC, PCBD2, PCCA, PCCB, PCK2, PDE12, PDE2A, PDF, PDHA1, PDHB, PDHX, PDK1, PDK2, PDK3, PDK4, PDP1, PDP2, PDPR, PDSS1, PDSS2, PET100, PET117, PEX11B, PGAM5, PGS1, PHB1, PHB2, PHYH, PICK1, PIF1, PIGBOS1, PINK1, PISD, PITRM1, PLD6, PLGRKT, PMAIP1, PMPCA, PMPCB, PNKD, PNPLA8, PNPO, PNPT1, POLB, POLDIP2, POLG, POLG2, POLQ, POLRMT, PPA2, PPIF, PPM1K, PPOX, PPTC7, PRDX2, PRDX3, PRDX4, PRDX5, PRDX6, PRELID1, PRELID2, PREPL, PRIMPOL, PRKACA, PRODH, PRSS35, PTCD1, PTCD2, PTCD3, PTGES2, PTGR3, PTPMT1, PTRH1, PTRH2, PUS1, PUSL1, PXMP2, PXMP4, PYCR1, PYCR2, PYURF, QDPR, QRSL1, QTRT1, RAB24, RARS2, RBFA, RDH13, RDH14, RECQL4, REXO2, RFK, RHOT1, RHOT2, RMDN1, RMDN3, RMND1, RNASEH1, ROMO1, RPIA, RPUSD3, RPUSD4, RSAD1, RTN4IP1, SAMM50, SARDH, SARS2, SCO1, SCO2, SCP2, SDHA, SDHAF1, SDHAF2, SDHB, SDHC, SDHD, SDR39U1, SDSL, SERAC1, SERHL2, SETD9, SFXN1, SFXN2, SFXN3, SFXN4, SFXN5, SHMT2, SIRT3, SIRT4, SIRT5, SLC25A1, SLC25A10, SLC25A11, SLC25A12, SLC25A13, SLC25A14, SLC25A15, SLC25A16, SLC25A18, SLC25A19, SLC25A20, SLC25A21, SLC25A22, SLC25A23, SLC25A24, SLC25A25, SLC25A26, SLC25A27, SLC25A28, SLC25A29, SLC25A3, SLC25A30, SLC25A32, SLC25A33, SLC25A34, SLC25A35, SLC25A36, SLC25A37, SLC25A38, SLC25A39, SLC25A4, SLC25A40, SLC25A41, SLC25A42, SLC25A43, SLC25A44, SLC25A45, SLC25A46, SLC25A5, SLC25A51, SLC25A53, SLC25A6, SLC30A9, SLC8B1, SLIRP, SMDT1, SMIM20, SMIM8, SNAP29, SND1, SOD1, SOD2, SPATA20, SPG7, SPHK2, SPIRE1, SPR, SPRYD4, SPTLC2, SSBP1, STAR, STARD7, STOM, STOML2, STX17, STYXL1, SUCLA2, SUCLG1, SUCLG2, SUGCT, SUOX, SUPV3L1, SURF1, SYNJ2BP, TACO1, TAMM41, TARS2, TCAIM, TDRKH, TEFM, TFAM, TFB1M, TFB2M, THEM4, THEM5, THG1L, THNSL1, TIMCC, TIMM10, TIMM10B, TIMM13, TIMM17A, TIMM17B, TIMM21, TIMM22, TIMM23, TIMM44, TIMM50, TIMM8A, TIMM8B, TIMM9, TIMMDC1, TK2, TMEM11, TMEM126A, TMEM126B, TMEM143, TMEM14C, TMEM177, TMEM186, TMEM205, TMEM65, TMEM70, TMLHE, TOMM20, TOMM20L, TOMM22, TOMM34, TOMM40, TOMM40L, TOMM5, TOMM7, TOMM70, TOP1MT, TOP3A, TRAP1, TRIAP1, TRIT1, TRMT1, TRMT10C, TRMT2B, TRMT5, TRMT61B, TRMU, TRNT1, TRUB2, TSFM, TSPO, TST, TSTD1, TSTD3P, TTC19, TUFM, TXN2, TXNRD1, TXNRD2, UCP2, UCP3, UNG, UQCC1, UQCC2, UQCC3, UQCC4, UQCR10, UQCR11, UQCRB, UQCRC1, UQCRC2, UQCRFS1, UQCRH, UQCRQ, USP30, VARS2, VDAC1, VDAC2, VDAC3, VPS13D, VWA8, WARS2, XPNPEP3, YARS2, YBEY, YME1L1, YRDC

Column: aging-15-204803-s002.xlsx-GSE4573-Gene_symbol
Caption: 171 MMRGs were found to link with LUAD survival in GSE4573 (Figure 2A and **Supplementary File 2**)
Genes (782): AASS, ABAT, ABCB6, ABCB7, ABCB8, ABCD1, ABCD2, ABCD3, ABHD10, ABHD11, ACAA1, ACAA2, ACACA, ACACB, ACAD10, ACAD8, ACADL, ACADM, ACADS, ACADSB, ACADVL, ACAT1, ACLY, ACO2, ACOT11, ACOT13, ACOT7, ACOT9, ACP6, ACSF2, ACSL1, ACSL6, ACSM1, ACSM3, ACSM5, ACSS3, ADCK2, ADCY10, AFG3L2, AGK, AGMAT, AGPAT4, AGPAT5, AGXT, AHCYL1, AIFM1, AK2, AK4, AKAP1, AKAP10, AKR1B10, AKR7A2, ALAS1, ALAS2, ALDH18A1, ALDH1B1, ALDH1L1, ALDH2, ALDH3A2, ALDH4A1, ALDH5A1, ALDH6A1, ALDH7A1, ALDH9A1, ALKBH1, AMACR, AMT, ANGEL2, APEX1, APOO, APOOL, ARF5, ARG2, ARL2, ARMCX1, ARMCX2, ARMCX3, ARMCX6, ATP5F1A, ATP5F1B, ATP5F1C, ATP5F1D, ATP5F1E, ATP5IF1, ATP5MC1, ATP5MC2, ATP5MC3, ATP5ME, ATP5MG, ATP5MJ, ATP5PB, ATP5PD, ATP5PF, ATP5PO, ATPAF2, AUH, AURKAIP1, BAD, BAK1, BAX, BCAT2, BCKDHA, BCKDHB, BCKDK, BCL2, BCL2A1, BCL2L1, BCL2L10, BCL2L11, BCL2L13, BCL2L2, BCS1L, BDH1, BID, BIK, BLOC1S1, BNIP3, BNIP3L, BOLA1, BPHL, C1QBP, CA5A, CA5B, CARS2, CASP3, CASP8, CASP9, CAT, CBR3, CBR4, CCDC51, CCDC90B, CDK5RAP1, CHCHD2, CHCHD3, CHCHD7, CHPT1, CISD1, CKMT2, CLPB, CLPP, CLPX, CMC2, CMC4, COA1, COA3, COA4, COA7, COASY, COMT, COQ10B, COQ2, COQ3, COQ4, COQ6, COQ7, COQ8A, COQ8B, COQ9, COX10, COX11, COX15, COX4I1, COX5A, COX5B, COX6A1, COX6A2, COX6B1, COX6C, COX7A1, COX7A2, COX7A2L, COX7B, COX7C, COX8A, COXFA4, CPOX, CPS1, CPT1A, CPT2, CRAT, CROT, CRY1, CRYZ, CS, CYB5B, CYB5R3, CYC1, CYCS, CYP11A1, CYP11B1, CYP11B2, CYP24A1, CYP27A1, CYP27B1, DAP3, DARS2, DBI, DBT, DCAKD, DCXR, DDX28, DECR1, DELE1, DGLUCY, DGUOK, DHODH, DHRS1, DHRS2, DHRS7B, DHTKD1, DHX30, DIABLO, DLAT, DLD, DMAC2, DMPK, DNA2, DNAJA3, DNAJC11, DNAJC15, DNAJC28, DNAJC4, DNM1L, DTYMK, DUS2, DUT, ECH1, ECHDC1, ECHDC2, ECHDC3, ECHS1, ECI1, ECI2, ECSIT, EFHD1, EHHADH, ELAC2, ENDOG, EPHX2, ERAL1, ETFA, ETFB, ETFDH, ETHE1, EXD2, EXOG, FABP1, FAHD2A, FAM162A, FARS2, FASN, FASTK, FASTKD1, FASTKD2, FASTKD3, FASTKD4, FASTKD5, FBXL4, FDPS, FDX1, FDXR, FECH, FH, FHIT, FIS1, FKBP10, FKBP8, FLAD1, FPGS, FTH1, FXN, GADD45GIP1, GATB, GATC, GATD3, GATM, GCAT, GCDH, GCSH, GDAP1, GFER, GFM1, GHITM, GLDC, GLOD4, GLRX2, GLRX5, GLS, GLS2, GLUD1, GLUD2, GLYAT, GOLPH3, GOT2, GPD2, GPX1, GPX4, GRHPR, GRPEL1, GRSF1, GSR, GSTK1, GSTZ1, GTPBP3, GTPBP6, GUF1, GUK1, HADH, HADHA, HADHB, HAGH, HAO2, HARS2, HCCS, HDHD3, HDHD5, HEBP1, HEMK1, HIBCH, HIGD1A, HIGD2A, HINT1, HMGCL, HMGCS2, HSD17B10, HSD17B4, HSD17B8, HSDL2, HSPA9, HSPD1, HSPE1, HTATIP2, HTRA2, IARS2, IBA57, IDE, IDH2, IDH3A, IDH3B, IDH3G, IDI1, IFI27, IMMT, ISCA1, ISCU, ISOC2, IVD, KMO, KYAT3, L2HGDH, LACTB2, LAP3, LARS2, LDHAL6B, LDHB, LETM1, LETMD1, LIAS, LIG3, LIPT1, LONP1, LRPPRC, LYPLA1, LYRM1, LYRM2, LYRM4, LYRM9, MACROD1, MAIP1, MAOA, MAOB, MAVS, MCAT, MCCC1, MCCC2, MCL1, MCUB, MCUR1, MDH2, ME2, ME3, MECR, METTL17, METTL4, METTL5, METTL8, MFF, MFN1, MFN2, MGST3, MICU1, MICU2, MIEF1, MIPEP, MLYCD, MMADHC, MOCS1, MPC1, MPC2, MPST, MPV17, MRM1, MRM2, MRM3, MRPL11, MRPL12, MRPL13, MRPL15, MRPL16, MRPL17, MRPL18, MRPL19, MRPL2, MRPL20, MRPL22, MRPL23, MRPL24, MRPL28, MRPL3, MRPL33, MRPL34, MRPL35, MRPL39, MRPL4, MRPL40, MRPL41, MRPL42, MRPL44, MRPL46, MRPL48, MRPL49, MRPL52, MRPL57, MRPL58, MRPL9, MRPS10, MRPS11, MRPS12, MRPS14, MRPS15, MRPS16, MRPS17, MRPS18A, MRPS18B, MRPS18C, MRPS2, MRPS22, MRPS27, MRPS28, MRPS30, MRPS31, MRPS33, MRPS34, MRPS35, MRPS7, MRS2, MSRA, MSRB2, MTCH1, MTCH2, MTERF1, MTERF3, MTERF4, MTFR1, MTG1, MTHFD2, MTHFD2L, MTIF2, MTO1, MTPAP, MTRF1, MTRF1L, MTX1, MTX2, MUL1, MUTYH, MYO19, NARS2, NAXD, NBR1, NDUFA1, NDUFA10, NDUFA13, NDUFA2, NDUFA3, NDUFA5, NDUFA6, NDUFA7, NDUFA8, NDUFA9, NDUFAB1, NDUFAF1, NDUFAF3, NDUFAF4, NDUFAF5, NDUFAF7, NDUFB1, NDUFB11, NDUFB2, NDUFB3, NDUFB4, NDUFB5, NDUFB6, NDUFB7, NDUFB8, NDUFC1, NDUFS1, NDUFS2, NDUFS3, NDUFS4, NDUFS6, NDUFS7, NDUFV1, NDUFV2, NFS1, NFU1, NGRN, NIF3L1, NIPSNAP1, NIPSNAP2, NIPSNAP3B, NIT1, NIT2, NLRX1, NME3, NME4, NME6, NNT, NOCT, NRDC, NSUN3, NT5DC2, NT5DC3, NT5M, NTHL1, NUBPL, NUDT13, NUDT2, NUDT6, NUDT9, OAT, OGDH, OGDHL, OGG1, OPA1, OPA3, OSBPL1A, OSGEPL1, OTC, OXA1L, OXCT1, OXCT2, OXLD1, OXR1, OXSM, PAICS, PAM16, PANK2, PARK7, PARL, PC, PCCA, PCCB, PCK2, PDE12, PDE2A, PDHA1, PDHA2, PDHB, PDHX, PDK1, PDK2, PDK3, PDK4, PDP1, PDPR, PDSS1, PDSS2, PEX11B, PGS1, PHB1, PHB2, PHYH, PICK1, PINK1, PITRM1, PLGRKT, PLPBP, PMAIP1, PMPCA, PMPCB, PNPO, POLB, POLDIP2, POLG, POLG2, POLQ, POLRMT, PPA2, PPIF, PPOX, PRDX2, PRDX3, PRDX4, PRDX6, PRELID3A, PRELID3B, PREPL, PRKACA, PRKN, PRODH2, PTCD2, PTCD3, PTGES2, PTRH2, PUS1, PXMP2, PXMP4, PYCR1, QDPR, QRSL1, QTRT1, RARS2, RBFA, RCC1L, RECQL4, REXO2, RFK, RHOT1, RHOT2, RIDA, RMDN1, RMDN3, RMND1, RNASEH1, RPIA, RSAD1, SAMM50, SARDH, SARS2, SCO2, SCP2, SDHA, SDHAF1, SDHAF3, SDHB, SDHC, SDHD, SDR39U1, SERHL2, SFXN1, SFXN3, SHMT2, SIRT3, SIRT4, SIRT5, SLC25A1, SLC25A10, SLC25A11, SLC25A12, SLC25A13, SLC25A14, SLC25A15, SLC25A16, SLC25A20, SLC25A21, SLC25A22, SLC25A23, SLC25A24, SLC25A28, SLC25A3, SLC25A31, SLC25A32, SLC25A36, SLC25A37, SLC25A38, SLC25A4, SLC25A40, SLC25A42, SLC25A44, SLC25A46, SLC25A5, SLC25A6, SLC30A9, SLC8B1, SLIRP, SMIM8, SNAP29, SND1, SOD1, SPATA20, SPHK2, SPR, SPTLC2, SQOR, SSBP1, STAR, STARD7, STOM, STOML2, STX17, STYXL1, SUCLA2, SUCLG1, SUCLG2, SUGCT, SUOX, SUPV3L1, SURF1, TACO1, TDRKH, TEFM, TFAM, TFB1M, TFB2M, THG1L, THNSL1, TIMM10, TIMM10B, TIMM13, TIMM17A, TIMM17B, TIMM22, TIMM44, TIMM50, TIMM8A, TIMM8B, TIMM9, TK2, TMEM11, TMEM126B, TMEM143, TMEM177, TMEM186, TMEM70, TMLHE, TOMM20, TOMM22, TOMM34, TOMM40, TOMM70, TOP3A, TRAP1, TRIAP1, TRIT1, TRMT1, TRMT2B, TRMT5, TRMT61B, TRMU, TSFM, TSPO, TST, TTC19, TUFM, TWNK, TXN2, TXNRD1, TXNRD2, UCP1, UCP2, UCP3, UNG, UQCC1, UQCR10, UQCR11, UQCRB, UQCRC1, UQCRC2, UQCRFS1, UQCRQ, VDAC1, VDAC2, VDAC3, VPS13D, VWA8, WARS2, XPNPEP3, YARS2, YME1L1, YRDC
